Paper: PMC10727365 (part 3 of 5)
Gene lists read by software from the paper's tables and supplementary files (Rummagene). Names were converted to human gene symbols, whatever the organism studied; row order is not kept.

Column: pntd.0011803.s011.xlsx-Protein_Coding_Genes_in_Stage_1-Gene_Name
Genes (2424): ESRRA, WBP11, LDHD, SAE1, SRRM2, PLK1, COX15, KNL1, IL17RC, CLEC4D, TRAPPC12, CCNA1, ARPC3, CCL25, KCNJ13, DHX29, CEP83, PRKD3, CHST7, FLOT1, LYG1, BBOF1, RPS15, ZC3H14, DHRS7, ATPAF2, RPL11, HOXB4, XRCC1, EIF2S3, SPATA31D1, TLDC2, TSPAN11, SLC4A5, CD48, STOM, FAM181B, PELI1, CELSR3, LAMP2, PCYOX1L, CLDN5, CX3CL1, FCRL1, MED25, SRRD, OTUB1, ACOXL, TYW5, MALSU1, STX10, COX6C, CIP2A, ALG3, ERP27, EXOSC6, DLG4, CYSTM1, GPRIN1, PSMA3, CHPT1, DDI1, SLC25A3, MTNR1B, ALG1, TRNAU1AP, CIBAR1, LIM2, RHCG, NSD1, COMMD4, RSPH10B, THAP9, ACTB, ACE, CCN6, TMEM140, BBS1, TRIM14, SLC6A2, IFT46, OLFML2A, SSB, SYDE1, HERPUD1, NMT2, SPDYE1, KRT18, PTCD1, SLC35A1, UBE2E2, NGLY1, PBLD, VAV1, CCDC77, RPH3A, KIF24, PEX1, MSANTD2, RSL1D1, MGST2, TMEM97, OR2AG1, RPL37A, RAB8A, PTGR1, HEMGN, NMNAT3, CCDC186, SP140, CC2D2A, VPS26C, UBE2L6, MEF2D, NT5DC2, OST4, AMPH, LGALS1, ZFX, CDC40, HCRTR1, ZNF555, MT-ND2, CDC42, UPK2, UQCRC1, AMIGO1, PHF3, THAP3, TARS1, SMURF1, PRDM15, CTHRC1, RGMA, NSA2, SCN3B, NANOS3, POLR2I, C11orf21, AURKB, AFAP1L2, LRATD1, LRRC41, LRRC8A, CLDN10, NPRL3, STOML1, YIPF7, TAFA3, MMGT1, ASIC2, ADRA1A, TWNK, ILDR1, RPS18, NOP53, EVI2B, AGAP2, ITIH2, HYOU1, ZNF385C, JPT1, RPL18, CTLA4, ZDHHC22, NHLH1, CXCR6, CEP55, WARS2, ATP5MK, EDA2R, SHLD2, GUCY2F, THRAP3, TAP2, TLR8, IL23A, PDE6C, CERS5, MAX, SPC24, PPP2R5D, PES1, GAPT, SARM1, TTR, PDE3B, MAP1LC3B, CHRD, TIMM13, PINX1, GZMA, FBXO17, PSMC1, CEACAM20, TMEM176A, HSPB8, BTG2, AMIGO2, ELL2, C13orf46, FAM184B, CASR, TRIM58, GEMIN7, ZBTB39, N4BP1, CYFIP1, CNNM3, TTC14, EIF3H, GRK6, GDPD2, OSBPL5, EIF1, FAM3B, ITPA, MRPL28, RNF175, CERK, DGUOK, LGALS3BP, NUDT11, PAPOLA, YIPF1, CTNNB1, RDX, CHM, PRDX6, SIK2, VPS13C, TRARG1, NDUFA3, PGRMC2, BMP6, USP32, SF3B5, MATN2, SPIDR, SYSRN, USH1G, MEX3B, LMF1, SNAPIN, CLEC12A, AIM2, SELENOV, SCNN1G, EPCIP, CREG2, GAS2L2, CD101, TLN1, MRPS15, ETV7, DALRD3, NSD3, MRPS7, RIOK3, ITGAE, PDCD1LG2, TMEM220, ALDH9A1, EMP2, TSLIG3B, TSNAX, RANBP3L, CEP128, ASB10, PRRC2A, CARMIL3, RAB11FIP5, HEBP2, PXK, LGALS4, PEX39, MTHFD1, S100A3, SLC7A3, ASIC3, RPS14, OPRM1, CLEC9A, H3C6, PSMD7, RPL29, PTH, CHRNB2, PPP6R3, BAIAP2L2, NHLH2, TIRAP, PTPN12, ARL13A, DCAF10, ASXL2, LCNL1, TMEM183A, ABRAXAS1, GNAI2, PLLP, PZP, ZNF211, CNTFR, MINDY4B, SULT1C4, PDLIM4, EMC9, PEX14, H2BC21, KCNMB3, CD53, TAS2R38, EOMES, STARD5, TFR2, CST3, KRTAP10-12, SRSF12, ACTN4, HBZ, SAMD11, PIP4P1, ACTMAP, PTGER2, SYT2, USP9X, H3C7, RD3L, E2F4, UQCC3, MAP7D3, ECH1, RPA3, SPEF2, FAM217B, C9orf43, POLG, CLEC7A, IKZF3, RPL7, ZNF814, ZNF37A, PLAG1, SLC12A6, ADAMDEC1, RPL10, RAMP3, APOL6, OGT, B2M, HLA-DQB1, SLC2A3, ALPK1, NHERF1, ZNF575, KDELR3, GLP2R, SLFN14, NCAPD2, NLRP13, THUMPD1, SHOC2, PRELP, C22orf15, SLC2A13, LIN28B, CLEC20A, RPSA, GMPPB, HSBP1L1, COMMD2, MEX3A, CREB5, SLC5A7, TVP23A, SRP14, MAL, HIF1AN, H2BC11, TASOR, TLCD1, CAPN12, CCN5, RUSC2, LACTBL1, ENPP7, POLR3H, C2orf69, ENDOG, SIGLECL1, BLNK, H4C9, BCAS1, SLC14A1, PRKX, MRPS23, TMEM184C, HCAR2, TXNL1, MYO1G, NUMBL, CBR3, ANG, HCLS1, PAX2, NT5DC4, ADAM28, LRFN1, NRF1, GDF9, CMPK2, PHGR1, KLHDC7B, SIRPB2, MAN1C1, FKBP11, NUGGC, H2BC6, PANX3, ANGPT2, IRX4, WDR83, LY9, BCAT1, DRC8, NR3C2, RILPL1, C1orf146, POLR2L, MRPL47, H3C8, RPS6KA2, NR2C2AP, UTP3, LARP7, YWHAB, C9orf72, H2BC26, ITGA7, ZNF638, CSPP1, F2RL2, MAFK, POLR3G, IRAG2, ATP1B2, RGS18, MLANA, ABCA8, ZNF746, PPAT, PLPP5, RAB5C, SUMF1, STUB1, NLRP7, AOAH, OXSM, PREB, NEUROG2, LHFPL5, UPP2, RPL3L, SH3KBP1, RPS15A, GLT8D2, B3GNT4, DKC1, FCHO1, MMACHC, SPTA1, NAT16, EMX1, TIMM44, CYP4A22, HMGCS2, SPATA21, FANCD2OS, WDR1, RASGRP1, C11orf87, FCRL6, PKMYT1, C5orf34, SNX32, FADS2, ALKAL2, KIF5A, ETNPPL, ZNF107, RNF216, GPR82, USP24, METTL14, TBC1D22B, ZNF771, CKAP2, RPL4, H1-5, TUBA3D, PPRC1, OR51D1, PSTPIP2, CLSPN, ABCA7, NDUFA13, EME1, JMJD8, PANK2, MNX1, OR2V1, IKBKG, SLC25A35, SIN3B, SPRR2F, S100A12, PDIA3, ZNF80, H2BC3, KMT2B, LCP1, TRIM23, ACER1, SURF6, WDR5B, SIRT6, ATRIP, TTC3, TCP11L1, ST6GALNAC3, TCF7L2, BSCL2, TPT1, MIX23, TSPAN32, CABP7, TSLIG3A, DYRK4, GLT1D1, DPF2, RNF20, TNFRSF10C, IPO9, SERPING1, ATP2A1, KCNK10, CPT2, POLR1G, GPD1, H3C11, PSAP, CIMIP2A, NEK6, AZI2, ADH4, H3-7, ACTG1, GTF3A, ZFP28, C19orf53, WWC3, KLC3, DERL3, TRPC5, FAM186A, KIAA1614, TPSB2, CNBP, PODXL2, GTF2H5, H2AC13, ATP8B1, NBPF20, MSN, ATP5F1B, GMPR2, TRIO, DAO, POLR3E, PYGL, NDUFC1, SAT1, DOCK2, LIPK, CSPG5, CRX, NOL8, NCOR1, ACSM1, DHFR, ATP23, PPP1R13L, GSE1, ANAPC11, OSBP2, SUN2, TCF20, SHB, SLC24A1, S100A8, NAA50, TECPR1, XYLT1, FXR1, BLOC1S1, RPL23, COPZ2, SMAD4, RNF39, RTL10, GHITM, PSMA4, MID2, ATP6V0E1, SF1, CMC1, FSHR, CTDSPL2, STK17B, ENOX2, RBBP5, NGFR, RESF1, FBL, PRDM1, PARP9, HES7, SLC37A2, SEC14L2, TCP11L2, MARK4, TAPT1, FXYD5, APLN, NOP9, RNFT1, PPP1R14A, YIPF3, PTGR3, CCNC, HCFC1R1, RPS28, CAVIN1, SMPDL3A, ATP5F1C, PAQR4, SBNO1, PHC1, RGS16, H3C15, MAP3K15, LRIG1, NDUFAF3, SLA2, EMP1, MT-ATP8, FMOD, ALG12, WDR73, ZFYVE19, CALHM3, CACNG2, KCTD17, ZBTB38, RFC4, MTRR, GNPNAT1, EFCC1, ADD3, RETNLB, TP53I11, CLUL1, TKFC, ACAD9, MRPL49, LMTK3, LPGAT1, MAPRE2, GALNT7, LRIG2, GNG3, POMP, TRIP12, UBAP1, FARSB, TNFSF18, SELL, SLC22A23, DPM1, AFTPH, CCNYL1, ARCN1, TFAP2B, TLR1, AFG1L, RBM12B, YKT6, STAB1, U2SURP, CD74, OR56B4, CHST15, ATP2B3, ADCY3, CDK5RAP2, DTYMK, WIPI1, SPDYE6, SMARCAL1, CNGB1, SOX11, RPL18A, P2RY11, C10orf71, MACF1, TMED1, RNASEL, CNTD1, EPB41L5, GFRA1, GPATCH8, SMCHD1, AHCYL1, MSH3, ATG4A, MORC3, IL16, SPON1, CHAC2, ZNF70, CTAGE9, OR5AS1, DDHD2, WDFY2, TMEM41A, DDTL, USP45, DOK6, PABPC1, CCDC159, SYNPR, SEMA4A, MYL7, RAC2, ACTR1A, PIANP, ECM1, RAD54L2, CTNS, PPHLN1, RABL2A, ACSBG1, HNRNPK, OR6C75, EHD3, TBC1D24, ANKHD1, CCDC191, PEX11B, HAO2, ABI1, BRCA2, MKI67, RPS20, ZFP30, ARK2C, RAB44, ITGB2, FUT8, NPIPB4, ATP2B4, PNPO, IFI44L, RAB8B, EIF4E3, ADAR, KCNJ15, CYP11B2, SPATA25, PMS1, BMP4, CES3, SEPTIN2, GINS3, TMEM119, DNAJC3, NUP153, NKD1, SEPTIN4, MYL9, SLC45A4, ZNF263, BDKRB2, ZC3H12B, ICAM1, RAET1G, DHRS7C, TRAPPC2, OSBPL2, SLAMF7, EMC10, MEIS3, PIK3R4, IMP4, ATF7IP, OLIG2, CRLF3, MTIF3, NFIC, MAGT1, TBC1D31, GRIA1, THUMPD3, PSMB9, MTIF2, TPD52L2, TLR6, VSTM4, CRIP1, PMCH, INHA, ACTA1, SRP9, EZH1, MYO5B, PDLIM1, HSPA5, MME, IPO8, ARHGDIB, HNRNPC, SLC30A6, BTBD6, SRRM4, ETV4, SUGP2, NPIPB11, FTSJ1, ELP5, KIN, CCDC152, POLG2, CDKN3, PLPP6, ATRX, H3C2, TMEM50A, MOGAT2, TMEM154, PNP, SLITRK1, HECTD4, TBX4, OR4K17, ITM2A, RUVBL1, ZNF768, SLC35A4, FCRLB, PRMT9, FTH1, RPLP2, GPALPP1, MAPK7, JHY, HLA-C, SLC4A9, DNAAF9, SKP1, RFNG, C6orf89, H1-3, GBP5, SLFN5, NAALAD2, SLC24A5, SELENOP, ATP1B3, CCDC18, NPAS4, RPL37, GSN, MNDA, PRH2, PRR14L, CROT, HAS1, SMARCB1, ZFHX3, CAB39, SSH2, UTP18, RPL39, POMZP3, PPP5C, ZDHHC12, BMAL1, SNX30, DELE1, ATAD1, TRPA1, OR5K2, HAL, DHRS1, CHEK2, SNN, DNAJC8, MEFV, CCR9, PPIL1, SPMIP8, ULBP3, SRGN, NIT1, PPP1R42, TXNIP, MBLAC1, ASPHD1, SMG1, CDHR4, RARRES1, CACNB1, SLC1A4, ZNF497, SSTR1, APOBEC4, DHX57, LARP1, RASSF4, POU2AF1, VPS53, SSR2, TMEM192, H2BC10, PHC2, FPR2, TMX1, SNX3, CHADL, GTPBP8, PKDREJ, BBIP1, AHCY, MYT1, MAP2K4, LCA5L, SEMA4G, PHKG1, SLC24A4, C12orf76, SLAMF1, DAZAP2, RPL27, SAR1B, B9D1, CFAP36, CREG1, E2F3, ZACN, COXFA4, ZDHHC18, TLR4, EIF2S3B, LIN9, ZNF665, DIPK1A, LDLRAD2, PLIN3, APEX1, ZNF611, UBR4, TMEM126A, C1orf122, FAM111B, HTR3C, SERP2, PRDX1, PEX2, MAPKAPK5, EEA1, SMC1B, CD79B, TRIR, CASP1, LRRC38, ERG28, CYB5R5, TRERF1, RAPGEF3, LRRK2, PROX2, HLA-DRA, MAGI3, GJA5, PTP4A2, FANCL, FAM47C, IK, ZNF324B, SLC6A13, FILIP1L, SH3BGRL, TRIM52, LLPH, THOC6, PHF11, THAP6, ARX, DNAH14, TUBB6, PRKAR1A, MARVELD3, STARD3NL, NOPCHAP1, ASCC2, VGLL4, TRIM21, LARP4B, DNALI1, PLA2G4C, FBXO28, SCAF1, USP34, TGM7, NUP210, RPS26, FOXJ1, GPR156, PRPF38A, ERMP1, TRAM2, ATP6V0E2, UGT2B11, PC, KLK1, KLHDC10, WNT5B, TAF12, RND2, AQP11, NHSL2, TUBG1, RSPH3, EFCAB7, XPO6, FCGR2A, SEL1L, KRTAP10-3, PRR19, E2F2, HLA-E, WIPF3, DNM2, RBMX2, ARFGEF2, ST13, LONP2, NAV1, FMNL3, CYBB, POU2AF2, SLC35D4, POU4F2, METTL21C, ASB6, SPDYE16, SLAMF6, IKZF4, CDC50B, ZNF24, NELFB, LGALS9, RLN3, TMEM101, IAH1, CRTC3, ANXA5, UQCRC2, CLTC, TBX2, ATP6V1C2, NCK1, PKN3, CFAP77, AMMECR1, FBXO44, CDC37, RBIS, ARPC4, DENND6A, KIAA0040, MRPS35, BSN, PLA2G12B, PBXIP1, GJD3, CD244, SLC38A5, NID1, BMP10, SDCCAG8, RWDD2B, EXOSC9, SAP30, S100A9, RFX5, ANXA6, CLRN1, BOD1L1, DDX28, CABLES1, IFI6, PSKH1, H2BC14, ATL1, ALDOB, SIX3, MAP2K7, CDC42EP1, ABCB8, PRICKLE3, PSME3IP1, TRAPPC4, FOXN3, ERI3, CLEC4E, SNX21, MTBP, CAPN3, H3-3B, RAC1, RGS10, ARHGEF38, SP100, LRRC25, BTN3A1, PPM1L, ZNF865, METTL22, KCNA5, KCNS2, HVCN1, GVQW3, GPR141, EPHA1, RBM23, BMP1, MATCAP2, RASA1, CDS1, NME6, MCMBP, FAM228B, TMEM62, PRPF39, TSC22D1, SNX22, PSMC3IP, GPR34, INTS8, H2AC16, SPAG5, TATDN1, TMEM198, METTL21A, DOCK6, ITGA2, NRDE2, ABI3BP, SLC39A6, PKIG, SFTPD, APH1B, IGSF3, H2BC17, SLK, SEC14L4, GUCY2C, MYL3, ZNF506, RAF1, EPSTI1, B3GALT4, RPS7, PCNT, PHYKPL, G3BP2, HEATR4, HAPLN2, GOLGA1, KIF26B, FAM131B, SURF2, WDR91, SETD2, ARMC5, RPS24, KATNA1, DNAH11, A2M, CD3G, ZC3H8, FOXA2, MFRP, ELAVL3, PRCP, SEPTIN9, LILRA2, MPHOSPH8, MYOT, PTDSS1, CLEC16A, XXYLT1, CDKL1, FTL, UBE2D4, DYSF, SLC10A1, TCN1, LIPM, USP35, LTB4R2, IRAK3, RALGAPA2, CIB2, BTBD18, BCORL1, OR6N1, SH3GLB1, NR1H2, SLC37A1, PFN2, SLC43A1, ACTR3C, SEPTIN3, REV3L, SH3BGRL3, MTFR1, IMP3, SCAMP1, S1PR5, CARM1, HDAC8, CD4, SESN3, PALM2AKAP2, GCC1, DDB1, METTL5, SAMD5, GPANK1, FOXRED1, ZNF672, NXPH4, NUMB, TMCC3, FMO2, NCAPH2, ELK3, MMRN2, ARHGAP36, FCRLA, SPDYE5, SIGLEC14, FTSJ3, KCNC3, TSPAN31, GPR183, MYH9, BST2, EVPL, RNF150, ZNF124, PNN, GCA, EMG1, FCHO2, IFT22, PA2G4, EEF2, VCAN, PLGRKT, TMC6, EFHC1, PHF19, DIRAS1, UROS, NXF3, ENOSF1, UNC50, ZNF670, ZNF69, SLC67A2, NUP54, EP300, MFAP1, PTPN14, PHKA2, RPL21, CCDC179, ZNF610, IL17RA, FOXC2, HSCB, ZIK1, PHF20L1, XPO1, ANKRD6, RPAIN, REST, PARD6G, SYNPO2L, NONO, LYZ, CA1, ZNF888, FIP1L1, EEF2KMT, MIS18BP1, SLAMF9, ENO3, FAM20C, CTRL, KCNIP4, HDAC6, NOLC1, CREB3, DNAJC17, DENND3, IGFL4, KIF1C, NCR3, NUDT19, TCHP, ECT2L, PROB1, RPS12, TESK1, DDX24, IDH2, RPL32, SLC35F6, BRIX1, PPP4R3B, GYG2, HNRNPA1, CALR, RMND1, SLC4A1, P2RX6, BBS2, ACAP3, SF3A3, CYP1A2, SHANK1, LRRC3B, HTR1B, BPGM, SMIM40, DNM1L, LCN2, MPP1, RNFT2, PABIR3, WDR86, ZNF354C, CIRSR, LILRB2, ZRANB3, TGFB1, AGMO, IP6K2, TSPYL1, LY75, SMAD9, FLNA, HARS1, FTO, HMGB2, NFE2L2, USP15, MED23, DDX5, CD86, SWI5, MED1, AZGP1, KLHL8, H2BC9, MMEL1, PROSER1, IL19, LILRB1, ZNF436, TTC7A, EVX1, SSR3, EPHX2, SIRAL1, ARF4, PDZD4, B4GALT3, RNASEH2C, GNB3, EBF1, SNW1, DCTN2, HSPG2, TFB2M, LYST, TCFL5, CSGALNACT1, PLCB2, VAT1, MFAP2, OR1S1, ACSF2, EIF3F, MXRA5, PCNA, CDCA3, DRC9, SHE, NCAPD3, NFYC, AVPR1B, CAV3, FBXL17, RIPK3, NUDT10, H4C4, ARHGAP27, SH3BP5L, CXCL9, FEN1, TGIF1, HLTF, RPL13A, ELF1, BRWD1, DDIT3, FUCA2, AGK, RPL13, EIF2S2, PRR23C, IL18RAP, CRB2, GPBAR1, CREBBP, ZNF214, TMEM214, UBE2Q1, ZFPM1, TAS2R42, TSPAN18, COX7C, AKIRIN2, GAB4, KLHL14, TERT, APOBEC3F, BCAN, PSMC4, TMEM50B, PDAP1, TZMP1, CSNK1G2, GRPEL1, TMEM223, H2BC13, GSR, SIRPB1, KCNK15, EYS, AKNA, UTS2B, C1orf35, RAD17, MYL5, PPDPF, ATP2B1, ZNF850, RPS4X, RNF113A, GSTA3, AP1AR, CD302, PTPMT1, BABAM2, SRPK2, LYN, TNFSF10, SEPTIN6, WNT1, NUFIP2, NKIRAS1, ZBTB1, SND1, EOLA1, ZNF460, CDC42BPG, GAPDH, DOK5, GGACT, SNX10, TIMP1, NOP16, CCDC39, DIO3, VSIG4, KREMEN2, SETBP1, TMA16, MYO18A, PLEKHM1, NFKB1, POFUT4, PIGF, MCUB, RAB5B, H2BC18, SPCS2, EEF1B2, ZNF33A, UBXN2B, E2F1, PGAP2, POM121L2, NAXE, BHLHE40, FAM131C, AKAP7, CHPF, RER1, ARG2, AFG3L2, SCARB2, MEGF9, NTPCR, MBOAT4, LBX1, SNX15, TMEM263, SHC3, CDK4, VEPH1, ZMYND11, PRKAG3, UBE4B, PITPNA, MYD88, MROH8, TREM1, STXBP5L, HAX1, NACAD, EIPR1, RPLP0, GANAB, LRRC34, FHIP2A, AHSA1, TBC1D8, FRMPD3, PRIMPOL, SHANK3, APEX2, KDM5A, WDR6, TMEM278, RNF212B, TAF10, KIF7, PLAC8L1, QRSL1, NAA40, DCLRE1C, KLB, CCDC73, OR1L6, GTF3C3, HCAR3, FCN1, CDK5, RAD9A, FPR1, HENMT1, LGALS9C, MYO1E, CD38, CRNKL1, OR9A4, PKN1, RPL9, RHCE, LMNB1, PRIMA1, C11orf65, KCNH3, BRAP, NEUROG3, ZNF740, SCN5A, CNPPD1, SELPLG, B3GNT9, KDM1B, ZNF407, S100A1, PPP1R27, RAB1A, TNS4, SMIM43, CD274, SLC5A10, MVP, ASB8, NOP10, HPS4, RMC1, STARD10, SMC1A, DYNC2I2, LRRC19, GNL3L, UBE2L3, RPL35, FAM149B1, TTC33, SEC61A2, AFF3, SGF29, LARS2, ALAS2, KIAA0232, LSMEM2, OTUD4, SNRPD1, H3C12, NFE2L3, ANKRD39, RXYLT1, DNAAF2, ADAM17, POLE2, MIMS2, TMEM213, SWT1, ZNF134, UBA5, NAALADL1, RHBDF2, MR1, OR9I1, MLF2, DRGX, RIPOR2, TRABD2A, LBR, NEIL3, BTF3, TMEM161B, TMPPE, ZNF701, EGR4, SULF2, UROC1, PDLIM3, POC1B-GALNT4, RDH14, ARHGAP35, ROPN1B, ZFP69, UBXN11, C1QTNF7, WBP2NL, PCNP, PAX1, MRE11, ZBTB20, CNOT8, G6PC1, EIF2AK1, SRI, TMEM14B, VAV3, ADNP, TSR1, NCKAP1L, INMT, CARD16, CCNG1, KPNB1, RPS3, GAD1, PRR29, H3C3, ZBED4, PIH1D2, MIER1, GABRE, UGT2B28, FOXN2, DMBX1, PPP1R3C, GLIPR1L1, MGAM, CDC23, PLXDC2, SP2, PIM3, PKD1L3, DCBLD2, DUSP9, DUSP28, OPRD1, MEA1, ACTR2, SDHA, FSIP2, ELMOD1, PAG1, BTBD1, CYREN, LCORL, MARCHF8, GPRIN3, CDC25A, IFT20, PIAS3, HFE, ARAP2, LIPJ, CCDC110, HRH3, TFDP1, CCL4, EIF3K, MSRB2, PIP4K2A, SUPT20H, ZSCAN31, GLOD5, KLF14, DLX6, RMDN1, ORMDL1, GABPA, DTNB, MCMDC2, CERS2, MARCHF3, FZD9, PGAM1, MAPK1, P2RY13, H1-4, NDUFS1, ZSCAN32, ZBTB11, PAPSS2, ACSL4, DTX4, GLS, IL21, RPS8, JAK1, ATAD5, HOGA1, CAVIN2, GPR12, AGT, SLC51A, MAK16, TRIM73, GPS2, SLC2A7, NDUFB2, UNG, USF3, CWC22, POLR2G, SCNM1, PHACTR4, NFE2, ZNF277, GIMAP4, SEC62, DNAJB14, CIITA, MSL3, KLRG1, ACE2, PPP2R5A, SVIL, SETMAR, KIF3B, CEACAM7, PFN1, CXCL13, GREP1, XRCC5, ZNF557, RPL28, PDE4C, POP4, FCER1G, ZNF592, LRRC52, SRSF9, TRIM11, GPM6B, RBM33, GOLGA6L2, BRICD5, CD3E, TFAP2D, CAT, FCGR1A, HSP90AA1, LRRFIP1, CEP41, SIM1, SEMA6C, KCNK17, GUF1, GADD45GIP1, ARL8B, DLX1, TMEM95, ALPP, SMAD2, TWIST2, IGFBP4, RPL6, CCDC107, TMEM106A, RNF220, PHEX, SLC5A2, PRPS1, KISS1R, ARHGAP11B, NDUFA6, H2BC12, SECISBP2, TMCC2, LAPTM5, SHFL, PDCD2, ZNF121, SBSPON, TMSB10, RMND5B, ZNF790, RAB11FIP4, MMP19, NMNAT2, CYBA, YRDC, LILRA1, PDE6A, ONECUT1, TMEM9B, PRSS33, PIP4K2C, LYPD2, LBP, MIER2, RPS2, UBQLN4, BTBD8, SF3B1, S100P, MALT1, CTSS, NACA, CCNI, HECTD1, RLIG1, CEP15, SEC61B, ATOX1, MEF2A, NFILZ, YPEL4, TRIM59, SYT5, ZNF518A, CIPC, SUGP1, PTRH2, GARS1, ZNF585A, DLEC1, GABPB1, TSPYL5, NEIL2, ARHGAP15, MZB1, UPF2, ATG5, ADAM21, MUC22, PTPRC, BHLHE22, THOC2, TLX3, TNFRSF19, PTCHD1, GPR150, NAGK, HELZ, DENND1C, DBNDD1, CLCC1, HMGN5, CETP, HECW2, ZMAT2, HSPA13, FAM222A, MFSD2A, CSDE1, PSMA7, NSF, HMGXB3, UBE2J1, MYBL1, C19orf47, FCF1, LIPN, STARD4, AGBL3, PCGF3, H2BC7, SNAPC3, OGFRL1, NAPA, KANSL1L, TMEM131L, BNIP3, CAND1, MLX, ZDHHC15, OSGEPL1, GPSM3, IPO7, UNC45A, ITPR2, CDKN2A, CENPC, MICALL1, LEAP2, UHMK1, GBP2, ANGPTL6, CD80, PPIE, EIF4G2, RPS25, ANKH, MCAM, ZNF454, VIT, H2BC4, RPL19, SLC26A3, FKBP5, PLPPR2, B3GAT2, PSEN2, PITX2, ELAVL1, ASIC1, GOLGB1, PTPRJ, GBP1, ACKR1, TBC1D1, H6PD, IDH3G, RPS27, NIPSNAP3A, ATAD3C, RFC5, CR1, RFC1, ERH, TEFM, DNAJC14, THBS4, ASF1A, ABHD1, PSME2, SCARA3, SFSWAP, SETD6, HM13, AKAP5, SMTNL1, UBA52, SAMD9, MAPK14, NDUFA2, MRAS, KLHDC4, NECAP2, OAF, SPP1, COXFA4L2, EPB41, LIPH, TRAM1, TPBGL, CCT5, CD177, ANKRD61, KDM7A, CSDC2, DUS4L, OAZ1, AIMP1, THYN1, CNNM2, METTL9, LAMA5, INPP5K, NAT8, PLTP, H2BC8, FAM32A, GATC, ZNF627, ELOVL6, SLC25A30, CHRM3, CHGA, SLC26A8, SLC22A16, ZMYND8, YBX1, UBB, PAH, GNG7, PTPRK, CLCN5, PPP2R3A, AP4M1, BARX2, CCNDBP1, KCTD13, DOC2A, CEP20, FAN1, TRIM22, ORMDL2, NUP85, MANEA, FGR, IRF4, CHPF2, SHMT2, POLR1H, CADM3, ZNF140, COX6B1, SLU7, RBBP4, ZNF703, CYP3A5, CREB1, MARCHF9, C2CD2, ZNF562, ASCL1, SLC22A12, DYNLT2, RPS13, SLC6A6, ACKR4, NUP62, ACAT2, EVA1C, ZC3H13, PPIL2, GAL3ST2, S100A7A, RAB30, MCTP2, MTMR3, STX7, DNAH10, EDF1, PBK, DNASE1, SPARC, SHROOM4, LAMP1, SSR1, RSPH9, SEPTIN7, WRAP53, MAML1, BRF1, UTP15, SEC14L6, CPN2, GPR18, GPR17, IQSEC1, NDUFB3, SETD1B, CDA, CCDC15, PDIA4, TMEM169, CEP95, CD1B, CEACAM5, ATP5F1A, ITGB3, HMGA2, CNMD, WDR55, LIN28A, ACAT1, GUK1, SPATA24, XRCC4, OR10AD1, GSDMD, DCAF13, CDH26, ZNF83, SCRT1, GABBR1, KCNH7, ALDOC, HLA-B, ENTPD4, CDK2AP1, HNRNPA3, KLHL38, IFT38, SELENBP1, STX19, SMARCC2, CCNO, ERVV-2, SIL1, SULT1B1, KIF4B, GMPPA, BCCIP, MBD5, COPA, FAM222B, SATL1, SLC60A1, PSPC1, RAD23A, MED28, KLC1, COX20, NCBP1, KCTD2, COA7, FCGR3B, LCTL, MS4A1, ELFN2, MCRS1, ZFAND5, LRRC71, H1-2, MTERF4, GTF2E2, H2AC20, SZT2, MTPN, CD44, CASP4, OSBPL8, HGFAC, MAP3K13, IDUA, CD79A, NRN1, PNPT1, PDZD11, LINGO4, MAN1A1, LRIG3, DNAJC16, BCAS4, SAP18, CCDC196, AHCYL2, FMO3, TMEM45A, SNTA1, IFNLR1, HNRNPD, TMEM168, SPEM3, IQCH, GPR137B, DOCK10, CA7, CCDC61, B3GALT2, CAPZA1, KPNA1, PIGW, CYP17A1, RAN, RPL23A, LIX1, SGCE, GPR135, UQCC6, TINF2, RO60, TPRG1, PCF11, ULBP1, KRAS, GMPR, MRPS22, LRRC39, ITGAL, BHLHE41, UBFD1, SMIM10L1, TMEM107, CRYBG1, OGA, ZFP82, GID8, ZNF300, SYNE3, SRSF2, SAMD9L, NT5DC1, NKX2-5, CSTF3, DUSP14, SOX14, MRPL43, ATP6V1E1, SYK, CCT8, LRRC59, PPM1B, TMPRSS4, MYOM3, ZCCHC14, PRR3, CYP2R1, PEX12, HDAC1, JCHAIN, STMN1, ZNF48, APOC3, MTMR12, CCR3, FYB1, POU2F1, AZIN1, LRRK1, B3GALT9, HNRNPA2B1, MT-ND6, TAOK2, KCNJ1, LILRA5, MEIS2, POLR1C, CNP, LIPT2, FER1L6, THOC7, ZNF550, UCHL1, REM1, TESMIN, GK, ZBED11, PRELID1, HEXIM2, ICA1, GJE1, CACYBP, GNAS, ANXA1, AGA, MISFA, MSMP, AVIL, ALAD, PPWD1, NOSTRIN, HUWE1, CD33, NR1D1, SAMD4A, GPR27, GASK1B, TMEM44, C20orf144, SMIM19, SLC35B4, TMSB4X, TTYH3, KAT2B, SP140L, ARMCX3, POMGNT1, CHRNB1, SRP72, TM2D2, AGPAT1, IMPG1, SYNC, DRC12, ZNF248, SIAH1, GNAI3, DDX53, SETX, OAS2, LILRB4, TBL3, PIAS1, TMT1B, CYLD, URB2, OXA1L, MEAK7, ZNF276, ZNF30, RAB31, GALNT12, LGALS3, ANXA2, H3-3A, FAM161B, PRC1, MYL12A, KLHL18, SEC22C, UTRN, TMED5, CLEC5A, RGS2, HSF2, ANKRD28, ALCAM, H2BC15, CSF2RB, PLET1, BOLA1, RBM45, ANPEP, PCYOX1, PDXDC1, SHOX, ATP1B1, RPL14, KYNU, PDPN, RPS3A, PPP1R2, IFI16, CLVS1, RAET1E, PARP4, IGFBP5, FARP1, NIPSNAP3B, ZBED3, TMPO, HRH2, IRF2, SPATA31E1, CCAR1, LRRN3, RPL8, HMGN4, CYP2E1, CLEC2B, MRPL40, PLN, ODR4, TMEM79, INPP5D, MYBL2, PUS10, TBL1X, RNF166, FRAT1, ATP8B4, STIM1, RIOK2, IQGAP1, TAB3, APOBEC3G, JUND, SLF1, ITM2B, XRN2, RABEP2, FAM204A, MXD3, COL6A6, DLEU7, IGF2, NUCKS1, RB1CC1, ICA1L
